Source: Rummagene, which extracts columns of genes from supplementary tables. Genes are given as human symbols even where the study used another organism, and not in the table's order.

Genes (5): C2, C3, C4A, C5, C6
Column: jmir_v21i4e12831.nxml--Participant_ID
Caption: 2018. Participant demographic information is included in Table 4 (CAYP), Table 5 (parents), and **Table 6**  Demographic information of clinicians demonstrating 8 months to 18.5 years of experience of working with children and young people with attention deficit hyperactivity disorder with a mean of a total of 6.9 years of experienceC1C2C3C4C5C6

Paper: PMC6468334
